Source: Rummagene, which extracts columns of genes from supplementary tables. Genes are given as human symbols even where the study used another organism, and not in the table's order.

Genes (2089): A1CF, A2M, A2ML1, AADAC, ABAT, ABCA10, ABCA12, ABCA5, ABHD17C, ABI3, ABO, ACADL, ACAP1, ACOT11, ACP5, ACRBP, ACSL5, ACTA2, ACTN1, ADA2, ADAM12, ADAM15, ADAM19, ADAM28, ADAM9, ADAMTS1, ADAMTS10, ADAMTS12, ADAMTSL3, ADAP2, ADCY4, ADCY5, ADGRE1, ADGRE2, ADGRE3, ADGRF1, ADGRF5, ADGRG3, ADGRG6, ADGRL4, ADGRV1, ADH1A, ADH1B, ADH1C, ADHFE1, ADIPOQ, ADORA2B, ADPGK, ADPRH, ADPRHL1, ADRA2C, ADRB2, AEBP1, AFAP1, AGAP2, AGMO, AGR2, AGR3, AHNAK2, AHR, AIF1, AK4, AKAP1, AKAP5, AKAP7, AKNA, AKR1B1, AKR1B10, AKR1C4, AKR7A3, ALB, ALDH1A1, ALDH1L2, ALDH3A1, ALDH3B1, ALDOC, ALKAL2, ALOX5AP, ALPG, ALPI, ALPP, AMBP, AMDHD2, AMN, AMPD3, AMY2B, ANG, ANGPT2, ANGPTL1, ANKDD1A, ANKEF1, ANKRD13A, ANKRD22, ANKRD33B, ANKRD50, ANKRD62, ANKS4B, ANLN, ANO5, ANOS1, ANPEP, ANTXR1, ANXA1, ANXA10, ANXA13, ANXA2, ANXA3, AOAH, AOC1, AOC2, AOX1, AP1B1, AP1S2, AP1S3, AP3M2, APBA2, APBB1IP, APLF, APLNR, APOBEC1, APOBEC3H, APOBR, APOC1, APOC3, APOE, APOH, APOL1, AQP1, AQP12B, AQP5, AQP8, ARAP1, AREG, ARFGEF3, ARHGAP11A, ARHGAP15, ARHGAP17, ARHGAP22, ARHGAP24, ARHGAP25, ARHGAP28, ARHGAP29, ARHGAP30, ARHGAP31, ARHGAP32, ARHGAP4, ARHGAP42, ARHGAP9, ARHGDIB, ARHGDIG, ARHGEF16, ARHGEF6, ARID5A, ARL11, ARL14, ARL4C, ARPC1B, ARRB2, ARSL, ART4, ASAH1, ASAP2, ASGR1, ASL, ASPHD1, ASPM, ASPN, ATG16L2, ATOH8, ATP2C2, ATP6V1B2, ATP8A1, ATP8B4, ATRNL1, AURKA, AZGP1, B3GNT3, B3GNT5, BAALC, BACE1, BACH2, BAIAP2, BAIAP2L1, BAIAP2L2, BASP1, BATF3, BCAR3, BCAS1, BCL11A, BCL2, BCL2A1, BCL2L1, BCL2L11, BCL2L14, BCL2L15, BCL6B, BCL7A, BCO1, BEND5, BEST1, BEX1, BGN, BHLHA15, BHLHE40, BICD1, BIN2, BIRC3, BLACAT1, BLZF1, BMAL2, BMF, BMP2K, BNIP3, BPIFB1, BRSK2, BST2, BTG1, BTG2, BTK, BTN2A2, BUB1, BZW2, C16orf86, C19orf38, C1GALT1, C1QA, C1QB, C1QC, C1QTNF3, C1orf116, C1orf162, C1orf210, C1orf226, C1orf54, C21orf91, C2CD2, C2CD4B, C3AR1, C4BPB, C5, C6, C6orf132, C6orf62, C7, C8orf58, C9orf152, C9orf72, CA13, CA14, CA9, CABLES1, CACNB3, CALHM3, CALHM5, CALHM6, CALU, CAMK1, CAMK1D, CAMK2N1, CANT1, CAP1, CAPG, CAPN2, CAPN5, CAPN8, CAPN9, CAPRIN2, CARD11, CARD8, CARD9, CARMIL1, CASP1, CASS4, CATSPERB, CBS, CCDC110, CCDC141, CCDC160, CCDC69, CCL18, CCL2, CCL20, CCL21, CCL3L3, CCL4, CCL4L2, CCL5, CCM2L, CCN4, CCNA2, CCNB1, CCNB2, CCND1, CCNE1, CCNP, CCR1, CCR2, CCR5, CD101, CD109, CD163, CD164L2, CD180, CD1D, CD2, CD244, CD247, CD300A, CD300C, CD300E, CD300LB, CD300LF, CD33, CD36, CD37, CD3D, CD3E, CD3G, CD4, CD40, CD48, CD52, CD53, CD55, CD5L, CD6, CD72, CD74, CD81, CD82, CD83, CD84, CD86, CD9, CDA, CDC25C, CDC42BPA, CDC6, CDCP1, CDH11, CDH16, CDH17, CDH2, CDH23, CDH3, CDH4, CDHR2, CDHR5, CDK1, CDKN3, CDS1, CEACAM1, CEACAM21, CEACAM4, CEACAM5, CEACAM6, CEBPA, CEBPG, CEL, CELA2A, CELA2B, CELA3A, CELA3B, CELF2, CELSR1, CELSR3, CEMIP, CENPF, CENPI, CENPK, CEP170, CEP55, CERS4, CFAP221, CFAP68, CFTR, CGB3, CGB5, CGN, CHAD, CHEK1, CHFR, CHGA, CHGB, CHI3L2, CHIT1, CHP2, CHRDL1, CHRM3, CHRNA5, CHRNE, CHST2, CHST9, CIITA, CIMIP2C, CISH, CKB, CKMT1A, CKMT1B, CKS1B, CKS2, CLCA4, CLCN7, CLDN12, CLDN18, CLDN4, CLEC12A, CLEC2B, CLEC4E, CLEC7A, CLIC1, CLIC2, CLIP4, CLN8, CLPS, CLRN3, CLU, CMBL, CMKLR1, CMTM2, CMTM8, CNDP2, CNKSR3, CNNM1, CNNM4, CNPY3, COL10A1, COL11A1, COL12A1, COL17A1, COL1A1, COL1A2, COL3A1, COL4A1, COL4A2, COL5A1, COL5A2, COL6A3, COLGALT2, COMP, CORIN, CORO1A, CORO2A, CORO2B, CORO7, COXFA4L3, CP, CPA1, CPA2, CPA4, CPAMD8, CPB1, CPD, CPM, CPVL, CRABP2, CRACR2B, CRAT, CREB3L1, CREB5, CREG2, CROCC, CRTAM, CRYAB, CRYBB1, CSF1, CSF1R, CSF2RA, CSF2RB, CSF3R, CST1, CST2, CTH, CTHRC1, CTNND2, CTRB2, CTRC, CTSB, CTSE, CTSK, CTSS, CTTN, CTTNBP2, CUZD1, CX3CR1, CXCL1, CXCL10, CXCL12, CXCL14, CXCL5, CXCL6, CXCR1, CXCR4, CXCR6, CXXC1, CYB561A3, CYB5A, CYB5R4, CYBB, CYBC1, CYFIP2, CYP24A1, CYP2C18, CYP2C19, CYP2C9, CYP2S1, CYP3A4, CYP3A5, CYP4F3, CYRIA, CYSTM1, CYTH4, CYTIP, DAB2, DCBLD1, DCBLD2, DCDC2, DCLK1, DDC, DDHD1, DDX60, DDX60L, DENND3, DENND4B, DENND5A, DGKH, DGLUCY, DHRS9, DIAPH3, DIRAS1, DKK1, DKK4, DLGAP5, DMBT1, DNAH2, DNAJA4, DNAJC5B, DNASE1, DNTTIP1, DOCK10, DOCK11, DOCK2, DOCK5, DOCK8, DOK1, DOK2, DOK3, DOK4, DPEP1, DPEP2, DPP10, DPT, DPY19L1, DPYSL3, DRAM2, DRC11, DSC3, DSE, DSG2, DSG3, DTL, DTNA, DTX1, DUOX2, DUOXA1, DUSP22, DYSF, EBF1, EBI3, ECHDC3, ECI2, ECM1, ECT2, EDIL3, EDNRA, EEF1AKMT4, EFNA3, EFNA5, EFNB2, EGF, EGLN3, EHF, EIF6, ELAPOR1, ELFN2, ELMO3, ELOVL5, ELOVL6, EMCN, EML2, EMP2, ENG, ENO1, ENO2, ENPP1, ENTPD1, ENTPD3, ENTPD8, EOMES, EPB41L2, EPHA10, EPHA2, EPHA4, EPHB3, EPHX1, EPHX2, EPHX4, EPS8, EPS8L3, EPSTI1, EPYC, ERBB3, ERBB4, EREG, ERG, ERN2, ERO1A, ERO1B, ERP27, ESM1, ESRP1, ETV1, ETV4, EVI2A, EVI2B, EVL, EVPL, EXOC3L1, EXPH5, EZR, F11, F12, F2R, F5, F8, FABP1, FABP2, FABP3, FABP4, FABP6, FADS3, FAM110B, FAM124A, FAM177B, FAM3B, FAM3D, FAM78A, FAP, FASLG, FAT1, FBN1, FBXO10, FBXO32, FBXW12, FCER1G, FCGR2B, FCGR3A, FCGR3B, FCHSD2, FCRL6, FCRLB, FER1L6, FERMT1, FERMT3, FES, FGD2, FGD3, FGD6, FGF12, FGFBP1, FGL1, FGR, FHDC1, FHL2, FHOD1, FIBCD1, FIG4, FIGN, FILIP1L, FKBP11, FKBP1C, FKBP4, FLCN, FLI1, FLNA, FLNB, FLRT2, FLT3, FLT4, FLVCR2, FMNL1, FMNL2, FMNL3, FN1, FNBP1, FNDC1, FOSB, FOXA1, FOXA3, FOXM1, FOXO1, FOXQ1, FPR1, FPR2, FRAT1, FRMD4A, FRMD6, FRRS1, FTCDNL1, FUOM, FUT2, FUT3, FUT7, FXYD3, FXYD4, FYB1, G6PC2, GAA, GAB3, GABRP, GALE, GALNT12, GALNT16, GALNT5, GAMT, GAPDH, GAPT, GAS2, GATA4, GATM, GBGT1, GBP1, GBP3, GBP4, GC, GCA, GCNT3, GCNT4, GDA, GDPD5, GFPT1, GFUS, GGA2, GGTA1, GIMAP1, GIMAP4, GIMAP7, GIMAP8, GIPC2, GJB2, GJB3, GJB5, GJC2, GLB1L2, GLDN, GLIPR1, GLIPR2, GLS2, GM2A, GMFG, GMNN, GNA15, GNB4, GNG11, GNG7, GNGT2, GNMT, GOLM1, GOLPH3L, GOLT1A, GP2, GPAM, GPC2, GPC3, GPCPD1, GPHA2, GPNMB, GPR176, GPR183, GPR34, GPR65, GPR87, GPRC5A, GPRC5C, GPRC5D, GPRIN3, GPSM2, GPSM3, GPT2, GPX2, GPX8, GRAMD2A, GRAP, GRB10, GRB14, GRB2, GREB1L, GREM1, GRK3, GRPR, GRTP1, GSDMC, GSKIP, GSTA1, GSTA2, GSTO2, GUCA1C, GUCY1A2, GYPC, GZMA, GZMH, GZMM, H1-2, H1-5, H2AC13, H2AC25, H2AC6, H2BC11, H2BC12, H2BC14, H2BC21, H2BC26, H2BC4, H2BC5, H3C10, H3C11, H4C8, H4C9, HAAO, HAPLN1, HAVCR2, HBB, HCK, HCLS1, HCST, HEPH, HILPDA, HK2, HK3, HKDC1, HLA-DMA, HLA-DMB, HLA-DOA, HLA-DPA1, HLA-DPB1, HLA-DQA2, HLA-DQB2, HLA-DRA, HLA-DRB1, HLA-DRB5, HLX, HMBOX1, HMCN1, HMGA1, HMGCS2, HMOX1, HNF4A, HNRNPA1L3, HOMER2, HOMER3, HOXA10, HOXA3, HOXA5, HOXB3, HOXB5, HOXB6, HOXC10, HPGD, HPN, HR, HSD17B6, HSPA12A, HSPA12B, HSPB8, HSPBAP1, HSPD1, HSPE1, HTR1D, HTRA3, HTRA4, HVCN1, IAPP, ICA1, ICAM1, ID1, IDH2, IDO1, IFFO1, IFI27, IFI44, IFI44L, IFI6, IFNGR1, IFNLR1, IGF1, IGF2BP2, IGF2BP3, IGFBP2, IGFBP3, IGFBP5, IGFL2, IGSF6, IHH, IKZF1, IL10RA, IL12RB1, IL15, IL17RE, IL18, IL18BP, IL18RAP, IL1A, IL1B, IL1R2, IL1RAP, IL1RN, IL20RB, IL21R, IL22RA1, IL27RA, IL2RG, IL32, IL34, IL3RA, IL4I1, IL4R, IL6, INAVA, INF2, INHBA, INPP4B, IPCEF1, IQANK1, IQGAP3, IRAK3, IRF5, IRF6, IRX5, ITGA1, ITGA11, ITGA2, ITGA3, ITGA4, ITGA6, ITGAE, ITGAL, ITGAM, ITGAV, ITGAX, ITGB2, ITGB4, ITGB5, ITGB6, ITGB8, ITGBL1, ITIH4, ITIH5, ITPKB, ITPR2, ITPR3, ITPRIPL1, JAK3, JAML, JARID2, JPH1, JUP, KANK3, KATNAL2, KBTBD8, KCNAB1, KCNAB2, KCNAB3, KCND2, KCNE3, KCNJ14, KCNJ16, KCNJ5, KCNK1, KCNK13, KCNN4, KCP, KDELR2, KDM2B, KEL, KIF14, KIF17, KIF1A, KIF23, KIF26A, KIF26B, KIF4A, KISS1, KLB, KLC4, KLF5, KLF8, KLHL36, KLHL5, KLHL6, KLK1, KLK10, KLK11, KLK6, KLK7, KLKB1, KLRB1, KLRG1, KNL1, KRABD3, KRT13, KRT15, KRT16, KRT17, KRT19, KRT23, KRT6A, KRT6B, KRT7, KRT8, KSR1, L3HYPDH, L3MBTL4, LAD1, LAIR1, LAMA3, LAMA4, LAMB3, LAMC2, LAMP5, LAPTM5, LAT2, LBH, LCN2, LCP1, LCP2, LDAF1, LDB2, LDHA, LDLRAD1, LEF1, LEMD1, LETM2, LGALS1, LGALS2, LGALS3, LGALS3BP, LGALS4, LGALS9, LGR5, LHFPL7, LIF, LIFR, LILRA1, LILRA2, LILRA4, LILRA5, LILRA6, LILRB1, LILRB2, LILRB3, LILRB4, LIMD1, LIMD2, LIMS2, LIPA, LIPH, LMO3, LMO7, LMTK2, LONRF1, LONRF2, LOX, LOXL2, LOXL3, LPAR3, LPCAT2, LPCAT4, LPXN, LRIG1, LRMDA, LRP5, LRRC1, LRRC15, LRRC25, LRRC31, LRRC55, LRRC66, LRRC8C, LRRN1, LRRN2, LSP1, LST1, LTB, LTBP1, LUM, LY6D, LY6E, LY86, LY96, LYL1, LYN, LYVE1, LYZ, M1AP, MAB21L4, MACC1, MAL2, MALL, MALT1, MAN2B1, MANEAL, MANSC1, MAP3K14, MAP3K3, MAP3K8, MAP4K1, MAP4K4, MAP7D3, MAPK3, MARCHF1, MARCKS, MARVELD3, MAT1A, MATK, MATN3, MBOAT2, MCOLN1, MCOLN2, MCU, MDGA1, ME2, MECOM, MEF2C, MELK, MERTK, MET, MFAP2, MFAP5, MFNG, MFSD12, MFSD2A, MGLL, MICAL1, MICAL2, MICU3, MINDY2, MISP, MKI67, MKNK1, MLPH, MMD, MMEL1, MMP1, MMP11, MMP12, MMP13, MMP14, MMP2, MMP3, MMP7, MMP9, MMRN1, MNDA, MOB3A, MOB3B, MOGAT2, MOGAT3, MOK, MOXD1, MPEG1, MPP1, MPV17L, MPZL2, MRC1, MROH6, MS4A14, MS4A4E, MS4A6A, MS4A7, MS4A8, MSL3, MSLN, MSMO1, MSN, MST1R, MT1F, MT1G, MT1H, MT1M, MTMR11, MUC1, MUC13, MUC15, MUC16, MUC17, MUC2, MUC3A, MUC4, MUC5AC, MUC5B, MUCL3, MX1, MX2, MXD1, MXD4, MXRA5, MYC, MYEF2, MYEOV, MYH9, MYL4, MYO1A, MYO1E, MYO1F, MYO1G, MYO5A, MYO9B, MYOF, MYOZ1, MYRIP, N4BP2L1, NAGK, NAPRT, NATD1, NBPF14, NCAPG, NCF1, NCF2, NCF4, NCKAP1L, NDNF, NDST1, NEBL, NECAP2, NECTIN4, NEK2, NES, NET1, NFAM1, NFATC1, NFIB, NFKBIA, NFKBIE, NGEF, NHERF4, NIBAN1, NIN, NIPSNAP3B, NKAPL, NKG7, NLRC4, NLRP3, NMU, NMUR1, NMUR2, NOD2, NOTCH2, NOX4, NPAS2, NPC1, NPC1L1, NPL, NPR3, NQO1, NR2F6, NR4A1, NR4A2, NR5A2, NREP, NRG4, NRGN, NRROS, NSMAF, NT5DC3, NTRK2, NUAK1, NUCB2, NUDT15, NUF2, NUP62CL, NXF1, OAS1, OAS2, OAS3, OCIAD2, ODAD1, ODR4, OGFRL1, OGN, OLFML2B, OLR1, OMP, ONECUT1, ONECUT3, OR10G9, OR4D5, OR8D4, ORAI2, OSBPL10, OSBPL11, OSCAR, OSTM1, OTX1, OVOL1, OVOL2, OXER1, P2RX1, P2RX7, P2RY12, P2RY13, P2RY6, P3H2, P4HA1, PABPC4, PACS1, PADI1, PADI2, PAEP, PAH, PAICS, PAIP2B, PAK3, PAK4, PALD1, PALLD, PAPLN, PARM1, PARP4, PARP9, PARVG, PBK, PBX1, PCDH1, PCDH12, PCDH17, PCDH7, PCDHB5, PCED1B, PCK1, PCSK1, PDCD1LG2, PDCD2L, PDCD4, PDE11A, PDE1B, PDE3B, PDE6B, PDE6G, PDE7A, PDE8B, PDGFC, PDGFD, PDGFRB, PDIA2, PDK4, PDLIM7, PDXDC1, PDZK1, PEAK3, PERP, PET117, PEX5L, PFAS, PGA3, PGAP4, PGK1, PGM2L1, PHF11, PHF21A, PHGDH, PHGR1, PHKA1, PHLDA2, PHLDB2, PHOSPHO1, PHTF2, PHYHIPL, PI3, PIGR, PIK3AP1, PIK3CD, PIK3CG, PIK3IP1, PIK3R5, PIK3R6, PILRA, PINLYP, PIP4K2C, PITX1, PKHD1, PKM, PKNOX2, PKP3, PLA2G10, PLA2G1B, PLA2G4C, PLA2G4F, PLA2G7, PLA2R1, PLAAT2, PLAAT4, PLAAT5, PLAC8, PLAT, PLAU, PLAUR, PLB1, PLCB2, PLCD3, PLD4, PLEC, PLEK, PLEK2, PLEKHA6, PLEKHO1, PLEKHO2, PLK1, PLPP4, PLS1, PLS3, PLTP, PLXDC2, PLXNA2, PLXNC1, PM20D1, PMEPA1, PNLDC1, PNLIP, PNLIPRP1, PNLIPRP2, PNMA8B, PNPLA6, PNRC1, POC1A, POF1B, POGLUT2, PON3, POSTN, POU2F2, PPEF1, PPL, PPM1F, PPM1M, PPP1R14D, PPP1R18, PPP1R1C, PPP1R36, PPP1R9B, PPP2R2C, PPP3CC, PPT1, PPY, PRAG1, PRAM1, PRC1, PRDM1, PRDX4, PRELID2, PRELID3B, PREX1, PRF1, PRICKLE1, PRKAR2B, PRKCI, PRLR, PROX1, PRR11, PRR15, PRR15L, PRR33, PRR5L, PRSS1, PRSS12, PRSS2, PRSS3, PRSS33, PSAP, PSAT1, PSCA, PSTPIP1, PSTPIP2, PTAFR, PTCH2, PTGES, PTGS1, PTK6, PTPN12, PTPN6, PTPN7, PTPRC, PTPRR, PTTG1IP, PXDN, PXMP2, PYGB, PYY, QKI, QSOX1, RAB23, RAB25, RAB26, RAB27B, RAB31, RAB3C, RAB3D, RAB3IL1, RAB40B, RAB8B, RACGAP1, RAI14, RAP1GAP, RAPGEF1, RAPGEFL1, RASAL1, RASAL2, RASAL3, RASGRP1, RASGRP3, RASGRP4, RASL10A, RASSF2, RASSF4, RBM6, RBP1, RBPJL, RCSD1, REEP3, REG1A, REG1B, REG3A, REG3G, REG4, RELB, RELT, RENBP, REPS2, RERG, RETREG1, RFTN1, RGL1, RGN, RGS18, RGS19, RGS2, RHBDL1, RHBDL2, RHCG, RHOG, RHOQ, RHPN2, RIBC2, RIC3, RIN1, RIN3, RIPOR3, RIPPLY3, RNASE1, RNASE6, RNASEK, RNF122, RNF128, RNF130, RNF144B, RNF146, RNF166, RNF175, RNF183, RNF212, RNF223, RNF39, RNF43, RNFT1, ROBO3, ROBO4, RRAS, RSAD2, RSPH1, RSPH9, RTKN2, RUBCNL, RUNX2, RUSC1, RYR2, S100A10, S100A11, S100A14, S100A16, S100A2, S100A4, S100A5, S100A6, S100A9, S100P, S1PR5, SACK1A, SACK1B, SACK1D, SACK1E, SACK1H, SACS, SAMD9, SAMD9L, SAMHD1, SAMSN1, SAPCD2, SASH3, SAT1, SATB1, SBK1, SCAMP5, SCARF1, SCCPDH, SCEL, SCG3, SCGN, SCIMP, SCIN, SCNN1A, SCTR, SDC1, SDC3, SDC4, SDCBP2, SDK1, SDR16C5, SEC11C, SEC14L2, SEC23A, SEL1L, SELENOP, SEMA3A, SEMA3C, SEMA4A, SEMA4D, SEMA4G, SEMA6A, SEMA6D, SEMA7A, SEPTIN1, SEPTIN6, SERPINA4, SERPINA5, SERPINA6, SERPINB2, SERPINB3, SERPINB5, SERPINH1, SERPINI1, SERPINI2, SETMAR, SFMBT2, SFN, SFRP2, SFRP4, SFRP5, SFTA2, SGPP1, SGPP2, SGSH, SH2B3, SH2D3C, SH3BGRL, SH3BGRL2, SH3RF2, SHANK3, SHCBP1, SHH, SHISAL2A, SHISAL2B, SHROOM1, SI, SIDT2, SIGLEC1, SIGLEC10, SIGLEC7, SIGLEC9, SIM2, SIPA1, SIRPA, SIRPB2, SKA3, SKAP2, SLA, SLAMF8, SLC10A5, SLC11A1, SLC15A3, SLC16A10, SLC16A12, SLC16A3, SLC16A4, SLC16A6, SLC1A2, SLC1A3, SLC1A5, SLC20A1, SLC22A3, SLC25A15, SLC25A30, SLC26A9, SLC27A2, SLC28A2, SLC2A1, SLC2A5, SLC2A6, SLC30A2, SLC30A8, SLC35A2, SLC35C1, SLC35D2, SLC37A2, SLC38A3, SLC39A10, SLC39A4, SLC39A5, SLC39A8, SLC41A1, SLC43A1, SLC43A2, SLC44A1, SLC44A4, SLC47A1, SLC4A11, SLC4A4, SLC50A1, SLC5A1, SLC5A3, SLC6A14, SLC6A16, SLC6A6, SLC6A8, SLC7A11, SLC7A2, SLC7A4, SLC9A2, SLC9A4, SLC9A9, SLC9B2, SLCO1B3, SLCO2B1, SLCO4A1, SLPI, SLURP1, SMAD6, SMAGP, SMIM22, SMIM32, SMIM5, SNAI3, SNCAIP, SNN, SNORC, SNX10, SNX20, SOCS1, SORBS2, SOWAHD, SOX13, SOX17, SOX21, SP5, SPACA4, SPAG4, SPARC, SPATA13, SPATS2L, SPC25, SPDEF, SPECC1, SPI1, SPIB, SPINK1, SPINK5, SPINT2, SPIRE2, SPMIP6, SPN, SPOCK1, SPP1, SPRR1B, SPRR3, SPSB4, SPTSSB, SQLE, SRGN, SRPK1, SRPX2, SSR4, SST, SSTR1, ST6GALNAC1, ST8SIA4, STAB1, STAC3, STARD10, STARD8, STARD9, STAT4, STAT5A, STEAP1, STEAP2, STEAP4, STIL, STK17A, STK33, STK39, STX11, STX1A, STX1B, STX3, STX7, STYK1, SULF2, SULT1B1, SULT1C2, SUSD6, SV2B, SVEP1, SWAP70, SYBU, SYCN, SYK, SYPL2, SYT13, SYT8, TACC1, TACC2, TACSTD2, TAGAP, TAMALIN, TANC2, TASL, TBC1D10C, TBC1D2, TBC1D30, TBC1D4, TBC1D9, TBX15, TBXA2R, TBXAS1, TC2N, TCEA3, TCF21, TCF7L1, TCN1, TDRD10, TENT5C, TF, TFEC, TFF1, TFF2, TFF3, TFPI2, TGFB2, TGFBI, TGFBR3, TGIF2, TGM2, THBS2, THEM6, THEMIS, THEMIS2, THY1, TIA1, TIFA, TIMP1, TINAG, TINAGL1, TIPE2, TLCD1, TLCD4, TLR1, TLR2, TLR4, TLR6, TLR7, TLR8, TM4SF18, TM4SF5, TM6SF1, TM9SF3, TMC5, TMC7, TMC8, TMED3, TMED6, TMEM106A, TMEM131L, TMEM140, TMEM150C, TMEM151A, TMEM154, TMEM170B, TMEM238, TMEM255A, TMEM26, TMEM268, TMEM270, TMEM273, TMEM38A, TMEM45A, TMEM45B, TMEM82, TMEM88, TMEM92, TMEM97, TMIGD2, TMOD1, TMPRSS3, TMPRSS4, TMSB10, TMSB4X, TMT1A, TMT1B, TMX3, TNF, TNFAIP2, TNFAIP3, TNFAIP6, TNFAIP8, TNFRSF1B, TNFRSF21, TNFRSF4, TNFRSF8, TNFRSF9, TNFSF12, TNFSF13B, TNFSF14, TNFSF4, TNFSF8, TNIK, TNS4, TOB1, TOP2A, TOR1B, TOX3, TP73, TPM2, TPM4, TPP1, TPSAB1, TPSB2, TPST2, TPX2, TRAF1, TRAF3, TRAF3IP3, TREML1, TRHDE, TRIB2, TRIM10, TRIM15, TRIM16, TRIM29, TRIM31, TRIM59, TRIM61, TRIM7, TRIP13, TRNP1, TRPM2, TRPV2, TRPV6, TSPAN1, TSPAN15, TSPAN5, TSPAN7, TSPAN8, TTC22, TTLL12, TTR, TTYH2, TUBA1C, TUBB4A, TUBB4B, TUFT1, TXN, TYK2, TYMP, TYROBP, UAP1L1, UBASH3A, UBASH3B, UBE2C, UBE2E2, UBE2S, UBE2T, UBXN10, UCP2, UGT1A1, UGT1A10, UGT2A3, UGT2B11, UGT2B15, UGT8, UNC119, UNC79, USH1C, USHBP1, USP2, VASH1, VASH2, VAV3, VCAM1, VCAN, VDR, VEGFD, VENTX, VEPH1, VILL, VIM, VIPR1, VIPR2, VLDLR, VNN1, VNN2, VSIG1, VSIG2, VSNL1, VSTM2L, VTCN1, WAS, WASF3, WDFY2, WDFY4, WDR81, WDR91, WFDC10B, WIPF1, WNK2, WNK4, WNT2, WNT5A, WT1, XAF1, XBP1, XDH, XK, XKR9, YPEL1, ZAP70, ZBTB46, ZC2HC1A, ZC3H12D, ZDBF2, ZDHHC9, ZEB2, ZFP28, ZFP3, ZFP69, ZFP82, ZG16B, ZIC2, ZIK1, ZKSCAN7, ZMIZ1, ZNF100, ZNF124, ZNF135, ZNF154, ZNF18, ZNF185, ZNF22, ZNF300, ZNF333, ZNF385A, ZNF418, ZNF43, ZNF431, ZNF486, ZNF488, ZNF518B, ZNF559, ZNF582, ZNF626, ZNF667, ZNF671, ZNF677, ZNF682, ZNF684, ZNF71, ZNF727, ZNF737, ZNF738, ZNF763, ZNF835, ZNF879, ZNF93, ZP3
Column: 41598_2025_10847_MOESM4_ESM.xlsx-Sheet1-integrated_DEGs_of_TCGA_and_GSE-merged_cohorts

Genes (333): ACP5, ACSL5, ADA2, ADAM15, ADAMTSL3, ADGRE2, ADIPOQ, ADRB2, AFAP1, ANOS1, ANTXR1, AP1B1, AP1S2, AP3M2, ARHGAP31, ARRB2, ASAH1, ATP6V1B2, AURKA, BACH2, BCL2, BCL2A1, BCL2L1, BCL2L11, BCL2L14, BCL2L15, BEX1, BIRC3, BMF, BNIP3, BRSK2, BST2, BTG2, BTK, C5, C9orf72, CA9, CAPN2, CASP1, CBS, CCL2, CCND1, CCNE1, CD300A, CD36, CD3E, CD4, CD40, CD74, CD82, CD84, CDC42BPA, CDCP1, CDH2, CDH3, CEACAM1, CEACAM5, CEACAM6, CEMIP, CHIT1, CHRNA5, CLDN18, CLU, COL4A2, CORO2B, CP, CPM, CREB3L1, CRYAB, CSF1, CTH, CTSB, CTSE, CTSK, CTSS, CTTN, CX3CR1, CXCL1, CXCL12, CXCR4, CYBB, DOK4, DRAM2, DUOX2, EBI3, EDIL3, EGF, EIF6, ELMO3, ELOVL5, ENTPD1, ERBB3, ERN2, ETV4, EVI2B, F12, FABP4, FAM124A, FASLG, FBXW12, FCGR3A, FES, FGR, FLCN, FLNA, FN1, FOSB, FOXO1, G6PC2, GAA, GAPDH, GAPT, GATA4, GGA2, GLS2, GM2A, GRB2, GSKIP, H2BC14, HAVCR2, HK2, HLA-DRB1, HMCN1, HMGA1, HMOX1, HSPB8, HSPD1, ICAM1, IDH2, IFI27, IFI44, IFI6, IFNGR1, IGF1, IL10RA, IL18, IL1A, IL1B, IL1RAP, IL1RN, IL4I1, IL4R, IL6, INF2, INHBA, IRF5, ITGA3, ITGA4, ITGA6, ITGAE, ITGAM, ITGAV, ITGB2, ITGB4, ITGB8, ITPR3, JAK3, JUP, KATNAL2, KRT8, LAIR1, LAMB3, LAMC2, LAPTM5, LAT2, LCN2, LGALS1, LGALS3, LGALS9, LIFR, LILRA2, LIPA, LIPH, LMO3, LMO7, LONRF1, LOX, LRP5, LTB, LY96, LYN, MAN2B1, MAPK3, MBOAT2, MCOLN1, MCU, MEF2C, MELK, MET, MMP1, MMP11, MMP13, MMP2, MMP9, MPV17L, MSLN, MT1G, MUC1, MYC, MYH9, MYO5A, MYRIP, NCF1, NDST1, NFKBIA, NLRC4, NLRP3, NOX4, NPC1, NQO1, NR4A2, NRROS, NTRK2, OSCAR, P2RX7, PAK4, PBK, PDCD4, PDGFRB, PDK4, PDZK1, PERP, PEX5L, PHGDH, PHLDA2, PIK3CD, PIK3CG, PIK3IP1, PIP4K2C, PLA2G7, PLAT, PLAU, PLAUR, PLEKHO1, PLK1, PPM1F, PPP3CC, PPT1, PRAG1, PRDX4, PRF1, PRKCI, PROX1, PSAP, PTK6, PTPN6, PTPRC, PTTG1IP, QSOX1, REG3A, RELT, RHOG, RNF146, RNF183, RTKN2, RUBCNL, RYR2, S100A11, S100A4, S100A9, SACK1E, SAMHD1, SAT1, SATB1, SDC1, SEMA7A, SERPINA4, SFN, SFRP2, SGPP1, SGSH, SHH, SIRPA, SLC11A1, SLC1A5, SLC2A1, SLC39A5, SLC39A8, SLC7A11, SNN, SNX10, SOCS1, SPIB, SPINK1, SQLE, SST, STAT4, STAT5A, STK17A, SYK, TCEA3, TF, TIMP1, TLR2, TLR4, TLR7, TLR8, TMC8, TMEM150C, TMEM97, TMPRSS3, TMPRSS4, TNF, TNFAIP2, TNFAIP3, TNFAIP6, TNFRSF1B, TNFRSF21, TNFRSF4, TNFRSF8, TNFRSF9, TNFSF12, TNFSF13B, TNFSF14, TNFSF4, TNFSF8, TP73, TPP1, TRAF1, TRAF3, TRIB2, TRIM31, TXN, TYK2, TYROBP, UBE2C, VCAM1, VNN1, WDR81, XBP1, YPEL1, ZEB2, ZNF385A
Column: 41598_2025_10847_MOESM4_ESM.xlsx-Sheet1-intersected_genes_of_integrated_DEGs_and_PCD_genes

Genes (96): AFAP1, ANTXR1, AURKA, BCL2L1, BEX1, BIRC3, BRSK2, BST2, C5, CAPN2, CASP1, CCND1, CD40, CDCP1, CDH3, CEACAM1, CEACAM6, CLU, COL4A2, CORO2B, CTSB, CTTN, DOK4, DRAM2, EIF6, ERBB3, FBXW12, FCGR3A, FLCN, FN1, GAPDH, GGA2, GLS2, HLA-DRB1, HSPD1, IFI27, IFNGR1, IL18, IL1RAP, IL1RN, INF2, INHBA, ITGA3, ITGA6, ITGAV, ITGB4, ITPR3, JUP, KATNAL2, KRT8, LAMB3, LAMC2, LGALS3, LGALS9, LIPH, LMO7, LOX, LYN, MBOAT2, MCOLN1, MCU, MELK, MET, MUC1, MYC, MYH9, NOX4, PBK, PDZK1, PERP, PLAU, PLAUR, PLK1, PRAG1, PRKCI, PROX1, PTK6, PTTG1IP, REG3A, S100A11, S100A4, SAT1, SGSH, SLC2A1, STK17A, TMEM97, TMPRSS4, TNFRSF21, TNFRSF4, TNFSF4, TRIB2, TXN, TYK2, UBE2C, VCAM1, ZNF385A
Column: 41598_2025_10847_MOESM5_ESM.xlsx-Sheet1-Univariate_Cox_regression_of_the_TCGA-PAAD_cohort

Genes (107): ADAMTSL3, ADIPOQ, ADRB2, AFAP1, AP3M2, AURKA, BCL2, BCL2A1, BCL2L1, BCL2L11, BTG2, CASP1, CCL2, CCNE1, CD300A, CD36, CD4, CD74, CDCP1, CDH2, CDH3, CLU, CP, CPM, CSF1, CTSB, CTSK, CTSS, CX3CR1, CYBB, EIF6, EVI2B, FABP4, FLNA, FN1, FOSB, G6PC2, GAPDH, GAPT, H2BC14, HK2, HMCN1, HMGA1, IL10RA, IL1B, IL1RAP, IL4R, ITGA3, ITGAV, ITGB4, ITGB8, ITPR3, JUP, KATNAL2, LAMB3, LAMC2, LIFR, LIPA, LMO3, LONRF1, MBOAT2, MEF2C, MELK, MET, MMP11, MMP13, MMP9, MYC, MYH9, NDST1, NPC1, NTRK2, OSCAR, PAK4, PBK, PDCD4, PDK4, PERP, PIP4K2C, PLAU, PLK1, PRF1, PROX1, PTPRC, RNF146, RNF183, RTKN2, S100A9, SAMHD1, SDC1, SEMA7A, SFN, SLC11A1, SLC1A5, SLC2A1, SQLE, STAT4, STAT5A, SYK, TCEA3, TLR4, TNF, TNFRSF21, TNFSF4, TYK2, YPEL1, ZNF385A
Column: 41598_2025_10847_MOESM5_ESM.xlsx-Sheet1-Univariate_Cox_regression_of_the_GSE-merged_cohort

Genes (73): ADA2, ADRB2, ASAH1, AURKA, BACH2, BCL2L14, BEX1, BIRC3, BTG2, CCL2, CD36, CDCP1, CDH3, CLDN18, CLU, CTSS, CTTN, CX3CR1, ENTPD1, ETV4, FABP4, FN1, GAPDH, GLS2, HK2, HMGA1, HSPD1, IL18, IL1A, IL1RAP, ITGA3, ITGB4, ITGB8, JAK3, LAMB3, LAMC2, LGALS3, LMO7, MBOAT2, MET, MYO5A, MYRIP, NFKBIA, PBK, PDK4, PIK3CD, PLAT, PLAU, PLK1, PRDX4, RELT, RNF146, RTKN2, S100A11, S100A4, SACK1E, SAMHD1, SEMA7A, SHH, SLC11A1, SLC2A1, STAT4, STK17A, TCEA3, TMC8, TMEM150C, TMPRSS3, TMPRSS4, TNFAIP3, TRAF1, TRAF3, TRIB2, XBP1
Column: 41598_2025_10847_MOESM5_ESM.xlsx-Sheet1-Univariate_Cox_regression_of_the_ICGC_cohort

Genes (17): AURKA, CDCP1, CDH3, CLU, FN1, GAPDH, IL1RAP, ITGA3, ITGB4, LAMB3, LAMC2, MBOAT2, MET, PBK, PLAU, PLK1, SLC2A1
Column: 41598_2025_10847_MOESM5_ESM.xlsx-Sheet1-intersected_genes_of_the_three_cohorts

Genes (564): AATF, ABL1, ACAA2, ACKR3, ACVR1, ACVR1B, ADORA1, AEN, AGT, AGTR2, AIFM1, AKT1, ANXA6, APAF1, APPL1, AR, ARHGEF2, ARL6IP5, ARMC10, ARRB2, ASAH2, ATF3, ATF4, ATM, ATP2A1, ATP2A3, ATP5IF1, AVP, BAD, BAG3, BAG5, BAG6, BAK1, BAX, BBC3, BCAP31, BCL10, BCL2, BCL2A1, BCL2L1, BCL2L10, BCL2L11, BCL2L12, BCL2L14, BCL2L2, BCL3, BCLAF1, BDKRB2, BDNF, BECN1, BID, BIK, BIRC6, BLOC1S2, BMF, BMP4, BMP5, BMPR1B, BNIP3, BNIP3L, BOK, BRCA1, BRCA2, BRSK2, BTK, CAAP1, CASP1, CASP10, CASP12, CASP2, CASP3, CASP4, CASP5, CASP8, CASP8AP2, CASP9, CAV1, CCAR2, CCK, CD14, CD24, CD27, CD28, CD38, CD3E, CD44, CD5, CD70, CD74, CDIP1, CDKN1A, CDKN2D, CEBPB, CFLAR, CHAC1, CHCHD10, CHEK2, CIB1, CIDEB, CLU, COA8, COL2A1, CRADD, CREB3, CREB3L1, CRH, CRIP1, CSF2, CSNK2A1, CSNK2A2, CTH, CTNNA1, CTSC, CTTN, CUL1, CUL2, CUL3, CUL4A, CUL5, CX3CL1, CX3CR1, CXCL12, CYLD, CYP1B1, DAB2IP, DAP, DAP3, DAPK1, DAPK2, DAPK3, DAPL1, DAXX, DBH, DCC, DDIAS, DDIT3, DDIT4, DDX3X, DDX47, DDX5, DEDD, DEDD2, DELE1, DEPTOR, DIABLO, DIDO1, DNAJA1, DNAJC10, DNM1L, DPF2, DYRK2, E2F1, E2F2, EDA2R, EIF2AK3, ELL3, EP300, EPO, ERBB3, ERCC6, ERN1, ERN2, ERO1A, ERP29, EYA1, EYA2, EYA3, EYA4, FADD, FAF1, FAIM, FAIM2, FAM162A, FAS, FASLG, FASTK, FBH1, FBXW7, FEM1B, FGA, FGB, FGF10, FGFR1, FGFR3, FGG, FHIT, FIGNL1, FIS1, FNIP2, FSTL1, FXN, FYN, FZD9, G0S2, GABARAP, GATA1, GATA4, GCLM, GDNF, GFRAL, GGCT, GHITM, GNAI2, GNAI3, GPER1, GPX1, GRINA, GSDME, GSK3A, GSK3B, GSKIP, GSTP1, GZMB, HDAC1, HERPUD1, HGF, HIC1, HIF1A, HINT1, HIP1, HIP1R, HIPK1, HIPK2, HMGB2, HMOX1, HNRNPK, HRAS, HRK, HSPA1A, HSPA1B, HSPB1, HTRA2, HTT, HYAL2, HYOU1, ICAM1, IFI16, IFI27, IFI27L1, IFI27L2, IFI6, IFNB1, IFNG, IGF1, IKBKE, IL12A, IL19, IL1A, IL1B, IL2, IL20RA, IL33, IL4, IL6R, IL7, INCA1, ING2, ING5, INHBA, INHBB, INS, ITGA6, ITGAM, ITGAV, ITM2C, ITPR1, ITPRIP, IVNS1ABP, JAK2, JMY, JUN, KDM1A, KITLG, KRT18, KRT8, LCK, LGALS12, LGALS3, LRRK2, LTBR, LY96, MADD, MAEL, MAGEA3, MAP2K5, MAP3K5, MAPK7, MAPK8, MAPK8IP1, MAPK8IP2, MAPK9, MARCHF7, MAZ, MCL1, MDM2, MELK, MFF, MIF, MKNK2, MLH1, MLLT11, MMP9, MNT, MOAP1, MPV17L, MSH2, MSH6, MSX1, MUC1, MUL1, MYBBP1A, NACC2, NANOS3, NBN, NCK1, NCK2, NDUFA13, NDUFS3, NFATC4, NFE2L2, NGF, NGFR, NHERF1, NKX3-1, NLE1, NME5, NMT1, NOC2L, NOG, NOL3, NONO, NOS3, NOX1, NR4A2, NUPR1, OPA1, P2RX4, P2RX7, P4HB, PAK2, PAK5, PARK7, PARP1, PARP2, PAWR, PCGF2, PDCD10, PDCD5, PDCD6, PDIA3, PDK1, PDK2, PDPK1, PDX1, PEA15, PELI3, PERP, PF4, PHIP, PHLDA3, PIAS4, PIDD1, PIH1D1, PIK3R1, PINK1, PLAGL2, PLAUR, PLEKHF1, PLSCR3, PMAIP1, PML, POLB, POU4F1, POU4F2, PPARD, PPIA, PPIF, PPM1F, PPP1CA, PPP1R13B, PPP1R15A, PPP2R1B, PPP3CC, PPP3R1, PRDX2, PRELID1, PRKCA, PRKCD, PRKDC, PRKN, PRKRA, PRODH, PSEN1, PSMD10, PSME3, PTEN, PTGIS, PTH, PTPMT1, PTPN1, PTPN2, PTPRC, PTTG1IP, PYCARD, QARS1, RACK1, RAF1, RB1, RB1CC1, RBCK1, RELA, RET, RFFL, RHOT1, RHOT2, RIPK1, RIPK3, RNF183, RNF186, RNF34, RNF41, RPL11, RPL26, RPS27L, RPS3, RPS6KB1, RPS7, RRP8, RTKN2, RTL10, S100A8, S100A9, SCG2, SCN2A, SCRT2, SELENOK, SELENOS, SENP1, SEPTIN4, SERINC3, SERPINE1, SFPQ, SFRP1, SFRP2, SGMS1, SGPL1, SGPP1, SH3RF1, SHH, SHISA5, SIAH1, SIAH2, SIRT1, SIVA1, SKIL, SLC25A5, SLC35F6, SMAD3, SNAI1, SNAI2, SNW1, SOD1, SOD2, SORT1, SP100, SRC, SRPX, SST, SSTR3, STK11, STK24, STK25, STK3, STK4, STRADB, STX4, STYXL1, SYVN1, TAF9, TAF9B, TCF7L2, TERT, TFDP1, TFDP2, TFPT, TGFB1, TGFBR1, THBS1, TICAM1, TICAM2, TIMM50, TIMP3, TLR3, TLR4, TM2D1, TMBIM1, TMBIM6, TMC8, TMEM102, TMEM109, TMEM117, TMEM14A, TMEM161A, TNF, TNFAIP3, TNFRSF10A, TNFRSF10B, TNFRSF10C, TNFRSF12A, TNFRSF1A, TNFRSF1B, TNFRSF25, TNFSF10, TNFSF12, TOPORS, TP53, TP53BP2, TP63, TP73, TPD52L1, TPT1, TRADD, TRAF1, TRAF2, TRAF7, TRAP1, TRIAP1, TRIB3, TRIM32, TRIM39, TXNDC12, TYROBP, UACA, UBB, UBE2K, UBE4B, UBQLN1, UMOD, UNC5B, URI1, USP28, USP47, VDAC2, VNN1, WDR35, WNT4, WWOX, XBP1, YAP1, YBX3, YWHAB, YWHAE, YWHAG, YWHAH, YWHAQ, YWHAZ, ZC3HC1, ZDHHC3, ZMYND11, ZNF205, ZNF385A, ZNF385B, ZNF622, ZSWIM2
Column: 41598_2025_10847_MOESM7_ESM.xlsx-PCD-related_genes-Apoptosis

Paper: PMC12254473 (part 2 of 4)
